Paper: PMC8253053
Source: Rummagene, which extracts columns of genes from supplementary tables. Genes are given as human symbols even where the study used another organism, and not in the table's order.

Column: DataSheet_1.xlsx-Table_3-HGNC_Gene_Symbol
Caption: The list of biological process terms over-represented in the network of protein-protein interaction analysis (shown in Figure 8) of differentially expressed genes (GSE136722) and the positional candidate genes from genome-wide association analysis of the current study  Click here for additional data file
Genes (42): ACOD1, ACSF2, ACSL4, ACSL5, AGPAT4, ARG2, ASS1, CASP4, CLIC4, CLTC, CMPK2, CYP27A1, DDIT4, FOXO3, GABARAPL1, HSH2D, KYNU, MRPS6, MX2, NDUFA13, PARP1, PARP9, PPOX, PPP1R15A, PRDX5, PSEN1, RAB38, RSAD2, SESN2, SGK1, SLC25A19, SLC44A1, SOD2, SRC, SYNE2, TGM2, TMBIM6, TMEM126A, TXNRD1, TYMS, XAF1, ZMIZ2
